Gene lists read by software from the paper's tables and supplementary files (Rummagene). Names were converted to human gene symbols, whatever the organism studied; row order is not kept.

Genes (49): ANXA5, AP4M1, APOO, BCL3, CD200, CD47, CHL1, CLSTN1, CXCR4, GJB1, GPBAR1, GRIN2A, GRM5, HPCAL1, ITGA4, KCNJ11, KCNN4, LDLRAD3, LGALS3, LGR4, MAPK3, MTDH, MYSM1, NCAM1, NOS1AP, ORAI1, OSCP1, PCSK9, PLG, PRKCG, PTGS2, RNF217, SCARB1, SDC1, SEMA3E, SHH, SLC17A8, SLC19A2, SLC6A6, SMURF1, SPARC, SPINK5, SYT1, TLR8, TNFRSF4, TSPO, VDAC1, VTCN1, WNT7B
Column: 41467_2024_44872_MOESM1_ESM.pdf-27-Unnamed_0; 41467_2024_44872_MOESM1_ESM.pdf-28-Unnamed_8

Genes (48): ACSL1, ADSS1, ANXA7, APOE, ASGR1, ATG14, BCL2L13, CACNA2D2, CAMK2A, CD38, CDC42, CHD1, CLEC1A, CRTC1, CTNNB1, CXCL9, CYLD, DLL1, FAS, FBXW7, FGFR4, FNDC5, FOLH1, GIT1, GNAI3, HCK, HMOX1, HPSE, HSP90B1, HSPA5, IFNGR1, IGF1R, JAG1, LAMP2, LDLR, LRP3, P2RX2, P2RY14, PDCD1, PITPNA, PPP3CB, PTEN, RAB35, SCAMP5, SERPINE2, SLC12A5, SLC1A2, TIMD4
Column: 41467_2024_44872_MOESM1_ESM.pdf-28-Unnamed_0; 41467_2024_44872_MOESM1_ESM.pdf-29-Unnamed_0

Genes (47): ACKR4, AGER, AKAP5, APLNR, ARC, ARRB2, CCR8, CD36, CNTNAP4, CTNND1, CX3CR1, CXADR, DLG2, EFR3A, EPHB2, EPHB4, FAP, GORASP1, GSDMD, HCN2, HOMER1, ICOSLG, IFNG, ITGB1, LGALS3BP, MAPK1, MAS1, MRGPRD, NUMB, P4HB, PHB2, PIK3R3, PML, PTPN6, RAB5B, SIRT2, SLC40A1, SOCS1, SOCS3, SOX10, SREBF2, TH, TM4SF19, TNFRSF1A, TRPA1, XBP1, ZHX2
Column: 41467_2024_44872_MOESM1_ESM.pdf-28-Unnamed_4; 41467_2024_44872_MOESM1_ESM.pdf-30-Unnamed_0

Paper: PMC10799924
